Source: Rummagene, which extracts columns of genes from supplementary tables. Genes are given as human symbols even where the study used another organism, and not in the table's order.

Genes (31): EXT2, PLLP, ODAD2, FANCF, FAH, QKI, KYNU, NEDD4L, SMYD2, EMX1, TLX3, NT5E, HOXB8, CASKIN1, SLC12A5, TLX1, ST3GAL1, PLA2G4A, HBB, AXL, MICU3, BRCA1, NKX6-3, LDLRAD4, HOXD4, DMD, TEKT5, SLC8B1, APP, TP53, LRRC7
Column: 41467_2020_16173_MOESM1_ESM.xlsx-sheet1-Unnamed_1
Caption: candidate sites for each sgRNA as predicted by Benchling and BLAST search (Supplementary Data **1**)  Dataset 1

Paper: PMC7214463
